Paper: PMC10620179
Gene lists read by software from the paper's tables and supplementary files (Rummagene). Names were converted to human gene symbols, whatever the organism studied; row order is not kept.

Column: 41467_2023_42736_MOESM6_ESM.xlsx-1A-genes
Caption: Source Data
Genes (236): ACBD4, ADGRE5, AHSA1, ANXA9, APPBP2, ARHGEF2, ASF1B, ASPM, ATAD2, AUNIP, AURKA, AURKB, AXIN1, BARD1, BIRC5, BLM, BRCA1, BUB1, CAT, CCDC15, CCDC92, CCNA2, CCNB1, CCNB2, CDC20, CDC25A, CDC25C, CDC6, CDC7, CDCA3, CDCA4, CDCA8, CDK1, CDKN3, CDT1, CENPA, CENPF, CENPM, CENPN, CEP55, CHAF1A, CHAF1B, CHEK2, CLSTN3, CNOT4, COPB2, CSE1L, CTAGE9, CTSK, DBF4, DCLRE1B, DDIT4, DHFR, DHX34, DLGAP5, DNAJC9, DNMT3B, DOP1A, DSCC1, DTL, ECT2, ENSA, EPHA3, ERBB2, ERBB3, ERCC6L, ESPL1, EXO1, EXOSC9, F10, FANCA, FANCC, FANCG, FANCI, FASLG, FBXO5, FEN1, FOXM1, GABPB1, GINS1, GINS2, GINS3, GMNN, GPN3, GPR162, GRAP, GTSE1, H2AX, HAT1, HELLS, HJURP, HMMR, HOXB3, HPRT1, ITGAE, ITGB3BP, KCNC2, KIF11, KIF14, KIF15, KIF18A, KIF18B, KIF20A, KIF2C, KIF4A, KIFC1, KNTC1, KYAT3, LBR, LIG1, LMNB1, LMNB2, LSM4, MAD2L1, MAN2C1, MAST4, MAT2A, MCM10, MCM2, MCM4, MCM5, MCM7, MELK, MINDY1, MIS18A, MKI67, MORN1, MTHFD2, MYBL2, NASP, NCAPD3, NCAPG, NCAPG2, NCAPH, NEIL3, NEK2, NIPSNAP1, NUDT1, NUP85, OBSL1, OIP5, ORC3, ORC6, P3H2, PAQR3, PARP1, PARP2, PARPBP, PCNA, PGRMC1, PIMREG, PKMYT1, POLA1, POLA2, POLD1, POLE, POLE2, PRC1, PRIM1, PRKCH, PROS1, PSIP1, PSMC3, PSMC3IP, PSRC1, PTTG1, RACGAP1, RAD51, RAD51AP1, RAD54B, RAD54L, RAE1, RALB, RBBP8, RECQL4, RFC3, RFC4, RFWD3, RFX5, RNASEH2A, RRP1B, SESN1, SHCBP1, SIVA1, SMC1A, SMC2, SMC4, SPAG4, SPAG5, SPC25, SPDL1, STIL, STX4, SUV39H1, SYTL2, TACC3, TDP1, TEDC2, THBS3, TIMELESS, TIPIN, TMEM109, TMEM121, TMEM80, TMPO, TOP2A, TPX2, TRAIP, TRIM62, TRIP13, TROAP, TRPV6, TTK, TUBB, TUBB6, UBAC1, UBE2C, UBE2S, UBR7, UNG, USP1, USP19, USP3, VPS13B, VPS9D1, VRK1, WASL, WDHD1, WDR62, WLS, WRAP53, ZNF358, ZNF473, ZNF580, ZWILCH, ZWINT
